Paper: PMC11290997
Source: Rummagene, which extracts columns of genes from supplementary tables. Genes are given as human symbols even where the study used another organism, and not in the table's order.

Column: media-1.pdf-8-Interactor
Genes (39): AHCY, AIFM1, BBLN, C4A, CCT5, CPSF6, CSE1L, CSNK2A1, DDX20, DNAJB6, EFTUD2, EIF2B2, EXOC5, FANCI, FLNA, HAX1, HBA1, ILKAP, IPO11, IPO4, IPO7, KPNB1, MYCBP2, NUCLEOLIN, PLCG1, PPP2R1A, PPP2R2A, PSMC1, PSMC2, RPL11, RPL24, RPL4, RPS10, RSL1D1, SAAL1, SPTLC1, SUN2, UXS1, XPOT

Column: media-1.pdf-9-Interactor
Genes (43): APOA1, AUP1, CFTR, COPB1, DARS1, ENO1, ESS2, FAF2, GNB1, GTF2I, HSPA6, IPO8, IPO9, KCTD3, LBR, NDUFS3, PGRMC1, PRPF6, PSMD2, PUF60, RARS1, RPL27, RPL3, RPL36A, RPS19, RPS24, RTN3, SF3A1, SKP1, SLC25A6, SNRPB2, SNX4, SRSF3, SURF4, SYS1, TBC1D4, TFIP11, THADA, TNPO2, TNPO3, TUBGCP2, UBE3C, XPO1

Column: media-1.pdf-15-Interactor
Genes (42): ARHGEF2, ATAD3A, ATP6V0D1, BAG2, CANX, CDKN2A, CKAP4, CLPB, CLPX, DIAPH1, DYNC1LI1, EIF3E, FLOT1, H1-4, KPNA2, MARS1, MRPS27, MTDH, NAP1L1, NDUFA5, NUP93, OAT, PSMA1, PSMD1, RBMX, RCN2, RPL13A, RSRC1, SDF4, SEC61A1, SNRPD1, SRP9, STAU1, TECR, TUBB1, UBA52, VCP, WNK1, WRNIP1, XIAP, XRN2, YWHAQ

Column: media-1.pdf-21-Interactor
Genes (41): ACADM, AGK, AP2B1, ATP1A1, ATP2A2, CHD4, CIAO2B, CNN3, COPG1, CYCS, DDX17, ERLIN1, EXOSC6, FANCD2, FLG, FLOT2, HACD3, HEATR1, HELLS, HNRNPK, HSD17B11, IARS1, MAP4K4, MCCC2, MICOS13, PCNA, PELO, POLG, PSMC4, PYCR1, RAB10, RPL32, RPS6KA2, SLC25A11, SMC2, SNW1, TCOF1, TNPO1, USP9X, VPS35, WDR83

Column: media-1.pdf-27-Interactor
Genes (41): ALDOA, ARID4A, ATP5PD, C1orf35, C6orf47, CEP170, CLPTM1, CWC25, DDX21, DHX15, EEF1B2, EIF3C, ERP44, GGCT, HSDL2, HSPB1, HSPE1, LRPAP1, LUC7L3, LYAR, NDUFA8, NUDC, NUDT16L1, NUDT21, PPFIA3, PPP6R3, PRMT5, PSMA3, PSMC5, PSMC6, PSMD3, PTMA, RBM25, RSRC2, SMARCC2, SNRNP200, SPAG9, SRP14, SRSF1, TRMT112, TUBA4A

Column: media-1.pdf-33-Interactor
Genes (31): ABCD3, ALDH18A1, ARHGEF1, CAD, CNOT1, DCXR, DNAJA3, DYNC1LI2, ERLIN2, FN1, HNRNPM, HSPA4, HTATSF1, LYZ, MAGED1, MARK2, OGFR, PRDX6, PRPF19, PRPF40A, RAB11A, RPL15, RPN1, SF3A3, SLC16A1, SLC25A1, SMARCD1, SNRPB, SPTLC2, SYNCRIP, TNRC6B
